Paper: PMC9436479
Source: Rummagene, which extracts columns of genes from supplementary tables. Genes are given as human symbols even where the study used another organism, and not in the table's order.

Column: Table_4.xlsx-ATB_vs_HC-gene
Caption: in the LTBI group compared to HCs (LTBI vs. HC) ( Figure 1B , **Supplementary Table 4**)  Click here for additional data file
Genes (181): RTL5, PLEKHA8, CD274, RSAD2, GBP4, FBXO6, PER1, PTTG2, ZNF182, PARP6, DNAJC16, EIF4A3, TNFSF14, OAS1, SERPING1, GBP6, APOL1, RPS14, PPIF, HSPA2, IFIH1, GSTK1, CCNL1, BTBD10, TIMM9, GADD45B, MAFF, PIM2, SLC9A9, MPZL3, NFKBIA, LYSMD1, TENM3, PSTPIP2, OASL, POMT2, PHF19, RBM3, BCAR3, ICAM1, KLF10, DNAJB5, FCGR1A, MAP7, NAPA, FKBP5, DDIT4, TIMM8B, HSPBP1, CD83, C17orf100, OTUB1, SKI, RIPK2, TNFAIP3, TRIM22, NFKBIZ, TTLL4, TUBGCP6, RPL41, RBAK, FBXO45, IFI6, CNTNAP3C, PI3, AGBL3, ATF3, HEATR5A, HES4, LEO1, AK4, ORM1, OAS3, EPB41L5, STMN3, CHRNA10, RFX1, ACP3, RAB20, TIMM13, ADGRG2, BATF2, IKZF5, CSF1R, CMPK2, PDE4B, IL2RG, P2RY14, NFKBID, APOBEC3G, SH3BP5L, G0S2, CD69, PMAIP1, DONSON, STAT2, SOWAHD, C18orf21, ORC5, POFUT2, STUB1, SEPTIN4, EPSTI1, CCNJL, GPR65, NMT2, UBE2L6, TAF5, POLB, RPUSD2, VPS25, MTNAP1, TNNT3, ZBTB10, TMTC4, TM7SF2, CASP5, NDC80, SAT1, CRELD2, FKTN, KBTBD7, ADM, CSRNP1, OSM, ZNF717, ABI3, CXCL8, HPS6, CARD9, EIF5A, JUN, GLA, CCDC85C, TMEM63B, SOCS3, NPC2, IFITM1, ZNF235, BRI3, UACA, CLPP, IFITM3, GBP5, IFIT3, RNF8, RPGRIP1, FDPS, ZBTB3, IER5, HYLS1, DNAJB9, DUSP5, DRC9, CNTROB, LMBR1L, GSTCD, PLAG1, RPL30, SOCS1, STS, FAM111A, DDX52, NSMF, MOV10, ZNF839, PLK2, XAF1, TAMALIN, ASPRV1, MED10, CXCR4, GBP1, BST2, GRAMD1B, NLRP12, BCL2A1, CSNK1A1L, FAIM, GBP3, IFI44

Column: Table_4.xlsx-ATB_vs_LTBI-gene
Caption: in the LTBI group compared to HCs (LTBI vs. HC) ( Figure 1B , **Supplementary Table 4**)  Click here for additional data file
Genes (265): HEATR5A, LMBR1L, POTEE, PPP1R15A, CD274, MPC2, CFAP54, MTARC1, HMGCR, LSM3, MRPL11, JCHAIN, KLF10, ADGRA2, KBTBD7, PLAAT4, ICAM1, EPSTI1, LYSMD1, PPAT, SH3BP5L, RFX1, PSMB7, TMEM86B, ACOT9, PTPN14, METTL2A, MICALL1, ROR1, PSTPIP2, PIM3, SLX4, STS, NLRP12, SOCS3, FAIM, JUN, KLHDC7B, LAMB3, RHEX, FOSL2, STMN3, ZNF829, PPIF, CHRNA2, IFIT2, TSPAN18, SRI, ZNF835, MTNAP1, TIAM2, TOB1, SAT1, NACC2, CCNL1, CENPO, RALGAPA1, APRT, JMJD6, XKRX, C18orf21, FSD1L, CSTF2, B3GNT5, TMEM63B, TNFAIP3, ATF3, TWNK, STARD5, ARMCX6, LRRN2, ALKBH1, NPC2, ASPSCR1, SKI, RAD51D, MAFF, MOB1B, SLC37A2, AGBL3, TMSB10, DDIT3, PIM2, MAN1A2, GDF11, RTL5, ANXA5, CALML4, CXCL8, GBP2, DDIT4, TRIM22, IFITM3, KY, BCL2A1, RPS27A, GBP1, HSPA2, AFDN, MRPL13, IFNK, DOK7, DUSP5, CSF1R, R3HCC1, TPPP, PHOSPHO1, DNAJC16, RIPK2, CPED1, CHRNA10, FKTN, TPTEP2-CSNK1E, ZNF219, ZNF621, ATP6V1G1, SLC51A, GBP5, INKA1, PGM5, HMGN4, BLVRB, RPS14, MARCHF3, CD69, RPL12, IER2, NFKBID, RABEPK, PLAG1, KCNE1, CLEC2B, PLGLB1, LAP3, GADD45B, FAM111A, LRP3, PRMT6, ABAT, BRI3, MPZL3, TNFSF14, OSM, SLC27A4, XAF1, RGS1, HAS3, PLEKHA8, CCM2, IFITM1, LRRC37A2, FBXO6, ZNF132, LIPT2, ETV7, ANKRD26, CEACAM1, GEMIN5, APOL1, PLCXD2, NFKBIA, BTBD10, MOV10, CIMAP1B, ARGLU1, IFIH1, BCAR3, PER1, SLC9A9, LYPLA1, NAPA, LRP8, DDX5, TUB, SRSF5, SOCS1, APOL6, CARD16, OCRL, DOLPP1, HNRNPDL, BNIPL, DONSON, PLEK, AKAP7, CLPP, TBC1D2, ATP7A, ADM, BHLHE41, FAM216A, COL4A4, LACTB, TSPYL5, EGR1, IER5, SERPING1, PLAUR, OARD1, SELENOK, IFIT3, STAT1, FBXO45, ST14, PCDH12, CNTROB, POFUT2, TIMM9, NUCB2, NFKBIZ, HYAL1, CARD14, LRP1, CD83, PDE4B, GNRH1, TAF1B, PI3, RUBCNL, GBP4, MRPL19, EIF4A3, EIF5A, CSNK1A1L, C19orf44, PGCKA1, ORM1, RARB, ZNF641, OAS1, GBP3, OVCH1, P2RY14, CAPG, CASP5, RPAP1, UBE2S, SPDL1, G0S2, STOM, ACOX1, DAPK2, CDK16, FCGR1A, GPR65, BST2, CXCR4, RAB20, CCDC85C, CSRNP1, PMAIP1, RPS15, CALHM2, HYLS1, ZBTB32, STAT2, DNAJB9, UBE2L6, IRF2BP2, ANKRD22, DDX52, BATF2, SNRPA, ZNF717, H1-4

Column: DataSheet_1.docx-4-Gene_Symbol
Caption: The overall study design and data analysis are summarized in **Supplementary Figure 1**  Click here for additional data file
Genes (10): HBB, MYO1F, RBM3, PIM2, CSRNP1, SRSF5, CCNL1, GBP5, SHKBP1, ITM2B

Column: DataSheet_1.docx-5-Supplementary_table_6_Comparison_With_Published_Gene_Lists
Caption: The overall study design and data analysis are summarized in **Supplementary Figure 1**  Click here for additional data file
Genes (75): ADM, IFI6, RALGAPA1, FKBP5, MTARC1, BST2, JMJD6, STOM, GSTK1, IFIT2, SOCS1, OAS1, NPC2, HNRNPDL, FCGR1A, PLAUR, EPSTI1, POLB, GADD45B, CD274, CMPK2, ANKRD22, STAT1, PIM3, GBP2, PDE4B, LACTB, CASP5, SOWAHD, IFIT3, CEACAM1, GBP4, GBP5, OSM, RSAD2, APOL1, RBM3, RAB20, OASL, NMT2, GBP1, IER5, STMN3, PLAG1, SEPTIN4, IKZF5, IFI44, ZBTB10, ATF3, TRIM22, SERPING1, IFITM3, STAT2, NAPA, TSPYL5, BATF2, LAP3, BLVRB, RGS1, UBE2L6, DUSP5, PSTPIP2, ACOT9, P2RY14, ETV7, IFITM1, ORM1, SOCS3, APOL6, GBP6, HMGCR, OAS3, FBXO6, XAF1, IFIH1

Column: DataSheet_1.docx-5-Supplementary_table_6_Comparison_With_Published_Gene_Lists_1
Caption: The overall study design and data analysis are summarized in **Supplementary Figure 1**  Click here for additional data file
Genes (54): IER5, NPC2, ZBTB10, BST2, RBM3, DUSP5, FCGR1A, FBXO6, OAS3, ADM, CASP5, OAS1, RSAD2, POLB, CD274, OSM, TRIM22, NMT2, IFITM3, IFI44, GADD45B, P2RY14, IFITM1, CMPK2, RAB20, SOCS1, IFIT3, STAT2, PLAG1, GBP6, GSTK1, XAF1, NAPA, IKZF5, SEPTIN4, FKBP5, GBP5, PDE4B, EPSTI1, STMN3, ATF3, SERPING1, BATF2, IFI6, SOWAHD, OASL, IFIH1, PSTPIP2, UBE2L6, GBP4, SOCS3, APOL1, ORM1, GBP1

Column: DataSheet_1.docx-5-Supplementary_table_6_Comparison_With_Published_Gene_Lists_2
Caption: The overall study design and data analysis are summarized in **Supplementary Figure 1**  Click here for additional data file
Genes (59): PSTPIP2, SOCS3, MTARC1, CD274, OAS1, PIM3, RALGAPA1, APOL6, OSM, IFITM1, SERPING1, STAT2, LAP3, ATF3, ORM1, HNRNPDL, TRIM22, STOM, NAPA, TSPYL5, ETV7, DUSP5, EPSTI1, CEACAM1, LACTB, XAF1, RGS1, IFITM3, IFIT2, GBP5, ANKRD22, FBXO6, APOL1, BLVRB, SOCS1, FCGR1A, CASP5, BATF2, RAB20, ADM, GADD45B, IFIT3, ACOT9, IFIH1, IER5, P2RY14, PDE4B, UBE2L6, HMGCR, PLAG1, GBP1, STAT1, JMJD6, GBP2, BST2, NPC2, GBP4, PLAUR, STMN3

Column: DataSheet_1.docx-5-Supplementary_table_6_Comparison_With_Published_Gene_Lists_3
Caption: The overall study design and data analysis are summarized in **Supplementary Figure 1**  Click here for additional data file
Genes (20): IFIH1, GADD45B, ATF3, OAS1, OASL, IFIT2, SERPING1, STAT1, OAS3, IFI6, IFI44, LAP3, RSAD2, NAPA, APOL6, BST2, IFIT3, SEPTIN4, XAF1, GBP1

Column: DataSheet_1.docx-5-Supplementary_table_6_Comparison_With_Published_Gene_Lists_4
Caption: The overall study design and data analysis are summarized in **Supplementary Figure 1**  Click here for additional data file
Genes (15): HNRNPDL, ATF3, ORM1, RALGAPA1, NMT2, PLAG1, MTARC1, ZBTB10, TSPYL5, RBM3, HMGCR, RGS1, SOWAHD, BLVRB, STMN3

Column: DataSheet_1.docx-5-Supplementary_table_6_Comparison_With_Published_Gene_Lists_5
Caption: The overall study design and data analysis are summarized in **Supplementary Figure 1**  Click here for additional data file
Genes (8): IKZF5, IER5, ORM1, RGS1, PLAG1, BLVRB, ATF3, PDE4B

Column: DataSheet_1.docx-5-Supplementary_table_6_Comparison_With_Published_Gene_Lists_6
Caption: The overall study design and data analysis are summarized in **Supplementary Figure 1**  Click here for additional data file
Genes (9): JMJD6, IFITM1, FKBP5, ADM, FCGR1A, IFITM3, CEACAM1, PIM3, OSM

Column: DataSheet_1.docx-5-Supplementary_table_6_Comparison_With_Published_Gene_Lists_7
Caption: The overall study design and data analysis are summarized in **Supplementary Figure 1**  Click here for additional data file
Genes (48): FBXO6, SOCS1, P2RY14, CMPK2, IFITM3, CD274, ATF3, OAS3, XAF1, GBP6, IFI6, STAT2, PSTPIP2, GBP2, GBP5, GBP4, GBP1, LAP3, GADD45B, APOL1, EPSTI1, UBE2L6, SERPING1, STOM, IFIT3, SOCS3, IFIH1, ACOT9, FCGR1A, LACTB, CEACAM1, ADM, STAT1, IFITM1, BATF2, RSAD2, ANKRD22, ETV7, IFI44, TRIM22, OAS1, RAB20, OSM, APOL6, IFIT2, CASP5, OASL, PLAUR

Column: Table_5.xlsx-ModuleGene-Blue_ModuleGene
Caption: identified 180 and 665 genes in the yellow and blue key modules, respectively ( **Supplementary Table 5**)  Click here for additional data file
Genes (663): MLLT1, CDC50A, RGS18, B9D2, CEP63, AGAP2, PRKCD, KMT2D, WLS, TGFA, NEDD9, LAT2, TAGAP, GPR27, SEC14L1, RNASEL, BIN2, ZNF746, RCOR1, MEGF9, SNRK, IMPA2, COP1, CCNG2, UBL5, ARHGDIB, EMILIN2, CD58, NRBF2, PPM1M, STK38, SULF2, PGLYRP1, BHLHE40, GATAD2A, VIM, RNF44, LIN7A, CTDSP2, CHST15, AMD1, SNN, FES, HECA, RAB5B, USP32, PIAS1, ORM1, F5, ABCG1, TMEM184B, S1PR4, ETV6, CLPP, LRP10, MID1IP1, CCM2, IFNAR1, FKBP15, PEAK3, HAPSTR1, MYH9, NUMB, IL16, SMCHD1, WDTC1, TMEM140, SLCO3A1, ATP6V1A, CFP, ZDHHC7, BUD31, WDR1, IP6K1, NCOA1, EXTL3, TMX4, AOAH, PPTC7, LRCH4, RICTOR, RAB35, CPNE1, CXCL1, UBR2, ACTR2, FHL3, MAPKAPK2, MYO1F, HIPK3, RASSF2, TMEM120A, NFYC, NEK6, PLXDC2, MTHFS, GRK2, FRAT1, NBR1, TNFRSF1A, SUSD6, TLR4, ARHGEF2, WBP1L, MAST3, GRK6, MARK2, ARHGAP25, ACSL4, PKN2, KIF27, IFNGR2, PSAP, CRISPLD2, MCTP2, NLRP12, TLR1, GOLGA7, AGTPBP1, FRY, RELL1, GPX3, SKAP2, HLX, ROCK1, RTN3, DDX3X, ACAP2, PLPPR2, ABHD4, SLC11A1, NUP98, CHI3L1, ATP6V1B2, ATP6AP2, MPZL1, SIRPA, DOK3, HCK, PRKACA, KMT2B, PIK3R5, NFE2, DGCR2, MAP3K3, CBL, OSGIN2, GNB1, ICAM3, IRF2BPL, RAB27A, FKBP5, ACTB, IDS, NT5C2, ADAP1, NPTN, WDFY3, TMBIM1, MAEA, APMAP, BAZ2B, ARPC4, TLN1, REPS2, PPFIA1, HDGFL2, CR1, CASS4, H4C2, MMP9, B4GALT5, MBP, MLX, CDC42SE1, ELOVL5, STK40, CCPG1, KDM2A, GIT2, ERN1, GDPD3, ARRB1, ZFP36L1, ARHGAP30, CAB39, POR, BTBD19, SNAP23, TET2, OSBPL8, PACSIN2, SEMA4D, APBB1IP, MOSPD2, RBL2, EPHB4, HMGB2, TOPORS, ULK1, CUL4B, SORL1, USP9X, UBA1, PSD4, ERO1A, ZNF217, THOC5, TMED1, BOD1L1, NHSL2, LILRB2, CD93, GDE1, TNRC18, PELI2, APLP2, SLA, TXNRD1, FADD, SCAP, TGOLN2, MPZL3, MAP3K2, ZBTB18, ADGRE3, VPS8, MOB3A, RPN1, FURIN, RGS2, FCHO2, LRRC4, CYREN, BMX, MAU2, MTX1, CLEC4D, CEP19, CORO1C, RBP7, TBL1X, PTAFR, CYP4F3, KIAA0513, PHF20L1, MAP7D1, NACC2, CSTB, ADGRE5, SEMA4A, KLHL2, FAM89B, ACOX1, PTGER4, EMD, ARPC5, PIK3CG, IMPDH1, IL13RA1, ITGA5, P2RY13, SEL1L, PINK1, VNN1, AGO4, DICER1, LMBRD1, ENTPD1, BBC3, SPAG9, FOSL2, SBF2, RAD21, PBXIP1, HIPK1, E2F3, CEBPD, DHRS7, CPD, DNAJB6, TKT, RASGRP4, C16orf54, AREL1, KDM4B, RGS14, PHF21A, RBM47, ARRDC1, ARSA, PIK3CD, RESF1, GNAQ, CHST11, LPIN2, NRDC, PACS1, CSNK1G2, C11orf68, SIPA1L2, PTPRJ, HTATIP2, CMIP, TMEM43, LRRFIP1, STAT5B, RIPOR2, FAR2, ANXA9, VAV1, TBC1D14, SVIL, HDLBP, TBXAS1, CASP8, STAG2, DHX34, RALGAPA2, ZNF516, BCAP31, NUP153, RB1CC1, TIMP2, RAB11B, ADPRS, THBD, RAB37, AKT1, STK38L, SH3BP5L, RETREG2, PJA2, IL1R2, C3orf62, ANPEP, UBXN2B, CST3, MAPK14, MED25, TIMP1, CFLAR, UBN1, ST6GALNAC2, TMCC1, MGRN1, PPP3CA, GAB2, ERF, ARHGAP1, DNAAF11, GPCPD1, FNIP1, TNFSF14, TP53INP2, RFX1, LYST, FRAT2, MYADM, DNAJC5, OSBPL11, APC, WIPI1, RNF130, CAP1, TACC1, PECAM1, DENND10, ACTR3, LMO2, TRAPPC14, CSF1R, ABI3, TLR6, TSPAN2, CSF1, FKBP1A, MTCH1, RBMS1, ALPL, MMP25, IGF2R, OGFRL1, AP2A1, CSGALNACT1, WIPF2, SRPK1, PPP1R12A, ABHD12B, S100P, TLE3, SULT1B1, CARD6, SRPK2, JMJD1C, NEK7, ATP11A, PFKFB4, IL6R, DYNC1LI1, PLEKHG3, RMND5A, WWP2, LAMTOR4, TNFRSF10C, PRKAR1A, ARHGAP26, FAM174A, SLC12A6, IL1RAP, KAT6A, ARAP3, IRAG1, PDZD8, PARP4, EPS15L1, SIGLEC9, MVP, JAK1, PTTG1IP, ANXA11, ACP3, DDX39A, CATIP, RFX2, KIAA0232, B3GNT8, RAPGEF2, NCOA4, PSMB10, UTY, CXCR2, PPP4R1, KCNE3, MTMR3, CTNNA1, PTPRC, RAB3D, SLC6A6, YY1AP1, SLC45A4, PSTPIP1, DPEP2, YIPF3, MAP2K4, MKNK2, TLE4, ELF4, SETD1B, BAZ1A, KIF13A, RAB31, PHC2, NR3C1, CYRIA, PSEN1, FGR, H3C13, ZNF33A, RXRA, MME, JARID2, TIPE2, TMEM164, TM9SF2, NUP50, BRWD3, STK10, PXN, ADAR, FCN1, DAPK1, DNTTIP1, USP4, BTNL8, FOLR3, WNK1, SIRPB2, EGLN1, LASP1, PGD, HSH2D, PANX2, HYCC2, PISD, MSN, KLF7, ANTXR2, GPAT3, UBLCP1, BST1, CRNKL1, ZNF467, UBE4B, CMTM3, CELF2, TADA3, HK2, MKNK1, MAPK1, KDM6B, SUMO4, FOXO3, SMAP2, NOTCH2, WIPF1, ALDH3B1, NDRG1, MDM2, TRANK1, XRN2, CREBBP, TUSC2, UPF1, DAGLB, DIAPH1, CCNJL, KIDINS220, CNTNAP3C, SH3BGRL3, MAPKAPK3, IQGAP1, TMEM127, RBPJ, DPF2, ZER1, RAF1, ERGIC1, FKBP8, RSBN1L, ABHD5, EPB41, APOBR, STXBP3, BMAL1, KIF21B, VCL, DOCK8, NFAM1, CLIP1, SSH2, DNAJC3, AKNA, NIBAN1, PLXNC1, ABCA1, MICAL2, TMEM154, DOCK5, TLR8, HIP1, LPGAT1, SH2B3, ANAPC13, HAUS4, MINDY1, SNX18, IGF1R, NDUFB3, ARPC2, YIPF1, SRA1, BACH1, CD55, CXCR1, IL17RA, TDP2, SERINC3, ITGAM, XPO6, SP1, ZNF106, RAB11FIP1, STRN4, ARF5, ABHD2, SNX27, ATP2B4, SLC40A1, LYPD8, SKI, ZMIZ1, TCP11L2, CAMK2G, RALBP1, MLF2, NLRP1, CASTOR2, MYO9B, ASF1B, CPPED1, STEAP4, AHCTF1, MKRN1, MAP1LC3B2, RNF175, TPRG1L, COPB2, SLC25A44, PAK2, SH3KBP1, SOS2, PDE3B, TNNI2, STK4, PSME3, PLBD1, NFXL1, NOTCH1, MGAM, NATD1, RAB5IF, MBOAT1, PREX1, IQGAP2, MAP4K4, KLF3, ROPN1L, PHOSPHO1, CANT1, GRAMD1A, CMTM6, HRH2, LBR, ACTN1, PDK3, HDAC5, IKBIP, ARID3A, TRIM8, CERS2, ZNF641, C1RL, TIGD3, KY, HAL, SLU7, VPS4B, IL27, RNF24, MAP3K5, CREBRF, TGFBR2, NCOA2, HSDL2, ARHGEF40, SYTL3, ST8SIA4, CRLF3, CHP1, APAF1, SPACA6, RRM2B, PCNX1, RHOB, ARRDC3, BTBD10, CYP27A1, SLC31A2, SLC44A2, ZFAND3, SELPLG, PPP3R1

Column: Table_5.xlsx-ModuleGene-Yellow_ModuleGene
Caption: identified 180 and 665 genes in the yellow and blue key modules, respectively ( **Supplementary Table 5**)  Click here for additional data file
Genes (179): LMAN2, PLSCR1, NUB1, UBE2D3, EPSTI1, CSRNP1, GRINA, RPL41, WARS1, SLPI, RSAD2, ZBP1, IFI6, AZIN1, GADD45B, DEK, RNF213, NPC2, FAM32A, OAS1, TMSB4X, NFKBIZ, APOL1, TAF12, PLAAT4, NOSIP, PDE4B, PPP1R15B, TNFSF13B, SECTM1, STAT1, GSTK1, NLRC5, PIM3, CDC42SE2, IFI44, HSPA5, PARP9, ERP44, TANK, CASP4, PARP14, PSTPIP2, CHMP5, SERPING1, MYL12B, TAF7, ATP6V1G1, IFI16, VCPIP1, PIM2, RAB20, CASP1, IFIT3, ICAM1, PSME3IP1, EIF2AK2, IFI35, NBN, CCNL1, IFIT1, GBP4, EGR3, SP110, ATG3, GBP1, APOL2, LYSMD2, OASL, CXCR4, NUCB1, DDX60, TNFAIP6, ARPC3, PPP2R3C, P2RY14, SRSF5, CMPK2, GBP2, SAT1, IFIH1, ZNF394, B2M, G0S2, TMEM123, GBP3, AFF1, PI3, PLAUR, EGR1, RBCK1, SYF2, TNFAIP3, NMI, EIF1, RAB8A, PIK3AP1, MT2A, CDK11B, IER2, MAPRE1, DDX5, SAMHD1, HERPUD2, GLRX, FCGR1A, IL2RG, HELZ2, SELENOK, NFYA, HLA-A, DRAP1, DDIT3, APOBEC3A, SAMD9L, NFKBIA, GBP5, PMAIP1, TRAFD1, XAF1, IDI1, JMJD6, CEACAM1, CIMAP1B, JAK3, PTP4A2, BATF2, DNAJA1, MX1, SCO2, SQOR, IFIT5, APOL6, YPEL5, HERC5, RIGI, OAS3, PHF11, DDX60L, MAX, CLEC2B, OSM, NFKB2, CASP5, IFIT2, SDHB, LACTB, ANKRD22, BTN3A1, IFITM3, ADM, CINP, TRIM22, NAPA, RIPK1, IFITM1, MAP1LC3B, LAP3, LPCAT2, PLEK, STK17B, DOCK4, RELB, RAB24, MYLIP, CXCL8, ZCCHC2, CLEC7A, GIMAP2, CD274, FBXO6, SAMD9, SNX20, UBE2L6, ISG20, UBE2J1, CALCOCO2, ISG15, TDRD7
